Paper: PMC9458115
Gene lists read by software from the paper's tables and supplementary files (Rummagene). Names were converted to human gene symbols, whatever the organism studied; row order is not kept.

Column: molecules-27-05698.nxml--No
Caption: The docking results of the seven compounds with IL-6 (PDB ID:1ALU) are presented in **Table 3**  Docking results between the main compounds in S. ternatum and IL-6C1C2C3C4C5C6C7
Genes (6): C2, C3, C4A, C5, C6, C7
